Paper: PMC10083368 (part 6 of 6)
Source: Rummagene, which extracts columns of genes from supplementary tables. Genes are given as human symbols even where the study used another organism, and not in the table's order.

Column: Table_5.xlsx-Sheet_1-Gene_stable_ID
Genes (2026): ABCA5, ABCA7, ABCB4, ABCC4, ABCC6, ABCD1, ABCD3, ABCE1, ABHD10, ABHD16A, ABHD18, ABHD4, ABI2, ABLIM1, ABLIM3, ABO, ACAA1, ACADSB, ACBD3, ACOT9, ACSL6, ACSS2, ACTR3B, ACTR6, ACVR1, ACVR2A, ACVR2B, ACYP1, ADAM22, ADAM23, ADAMTSL4, ADAR, ADARB1, ADAT2, ADCY4, ADGRD1, ADGRE3, ADGRE5, ADNP, ADTRP, AEBP1, AEBP2, AFAP1, AFF3, AGL, AGRN, AHNAK, AHR, AIM2, AK3, AK6, AKAP1, AKAP11, AKAP12, AKAP19, AKAP7, AKT3, ALCAM, ALDH18A1, ALDH3B1, ALDH5A1, ALDOA, ALG12, ALG13, ALKBH8, ALOX15, ALOX5, ALPK1, ALS2, AMIGO2, AMMECR1, AMOT, ANGPT1, ANK3, ANKEF1, ANKRA2, ANKRD12, ANKRD13C, ANKRD22, ANKRD26, ANKRD44, ANKRD49, ANKRD50, ANO10, ANO6, ANP32B, ANP32E, AP5B1, APC2, APCDD1, APIP, APLF, APOBEC3A, APOL1, APOL2, APOL4, APP, AQP3, ARB2A, ARF6, ARHGAP12, ARHGAP18, ARHGAP21, ARHGAP27, ARHGAP32, ARHGAP45, ARHGAP6, ARHGEF12, ARID5B, ARL1, ARL13B, ARL14EP, ARMC1, ARMCX4, ARMCX5, ARPIN, ARRDC4, ARSA, ARSG, ARSK, ASF1A, ASL, ASNSD1, ASPRV1, ATAD1, ATAD2B, ATF1, ATF3, ATG14, ATG16L2, ATG2A, ATG4C, ATG7, ATG9A, ATL2, ATM, ATMIN, ATP13A3, ATP5MG, ATP5MJ, ATP5PF, ATP5PO, ATP6V0C, ATPSCKMT, ATRX, AXIN2, B4GALNT4, B4GAT1, BACE2, BACH2, BAG3, BAG4, BAIAP3, BAK1, BANK1, BATF2, BBOF1, BCL11A, BCL11B, BCL2, BCL7A, BCLAF1, BCOR, BDP1, BEND2, BEND5, BEST1, BET1, BEX2, BEX3, BEX4, BHLHE40, BHLHE41, BICD1, BICRA, BIN3, BIRC3, BIVM, BLOC1S5, BLOC1S6, BMI1, BMP6, BOD1, BORCS7, BPTF, BRD1, BRF2, BRI3BP, BRWD1, BSCL2, BTD, BTF3, BTF3L4, BTN3A1, BTNL3, BTNL9, C10orf88, C11orf58, C11orf68, C14orf132, C14orf93, C1QB, C1QC, C4orf46, C5AR2, C5orf22, C5orf24, C6orf120, C6orf47, C9orf40, CA13, CA2, CABIN1, CABLES2, CACNB4, CADM4, CALD1, CALHM6, CAMK4, CAMKK2, CAMSAP2, CANT1, CANX, CARF, CARMIL1, CARS2, CASD1, CASP1, CASP4, CASP8AP2, CATSPERG, CAVIN2, CCAR1, CCDC112, CCDC120, CCDC14, CCDC149, CCDC17, CCDC186, CCDC30, CCDC43, CCDC66, CCDC82, CCDC88A, CCDC9, CCDC91, CCDC97, CCNA1, CCNC, CCNG1, CCNG2, CCSAP, CD200, CD200R1, CD226, CD28, CD300A, CD300H, CD300LD, CD3G, CD53, CD59, CD82, CDC14A, CDC14B, CDC27, CDC37L1, CDC42SE1, CDC42SE2, CDH23, CDH4, CDK4, CDK8, CDKN2AIP, CDKN2B, CDKN2C, CDV3, CEACAM1, CEACAM3, CEBPZOS, CELSR1, CEP120, CEP128, CEP152, CEP20, CEP290, CEP57, CEP57L1, CEP68, CEP70, CEP72, CEP85L, CERCAM, CERKL, CETN3, CFAP36, CFAP44, CFAP92, CFAP97, CGGBP1, CHD6, CHD9, CHI3L1, CHKA, CHML, CHST15, CHST7, CHTF8, CIAO2A, CILK1, CIMAP1B, CISD2, CKAP2, CLC, CLCN7, CLEC1B, CLEC2B, CLEC4A, CLN3, CLN6, CLNS1A, CLSTN1, CLTCL1, CMAS, CMPK1, CMPK2, CMTR1, CNKSR2, CNN2, CNOT6, CNP, CNR2, CNST, CNTNAP2, COBLL1, COL18A1, COL4A3, COL6A3, COMMD3, COMMD6, CORO1A, COX6C, COX7A2L, COX7B, CPAP, CPOX, CPPED1, CPQ, CPSF6, CPT1B, CR2, CRACDL, CRBN, CREB1, CREBL2, CREBZF, CRIM1, CRK, CRLS1, CSF3R, CSPP1, CSRNP1, CTDSPL2, CTNNAL1, CTTN, CUBN, CUEDC1, CUL5, CXCL10, CXCL16, CXCL5, CXCL8, CXCR1, CXXC5, CYP1B1, CYP2D6, CYP4V2, CYREN, CYTH4, DAAM1, DACT1, DALRD3, DARS1, DBF4, DBF4B, DBI, DCAF16, DCAF17, DCTN1, DCUN1D4, DDHD2, DDI2, DDX39B, DDX42, DDX60, DEDD2, DEF8, DENND11, DENND3, DENND4A, DENND5B, DGAT1, DGAT2, DGCR2, DGKE, DGLUCY, DHFR2, DHRS12, DHRS13, DHRS9, DHX16, DHX34, DHX58, DIMT1, DIP2C, DIPK2A, DIS3, DLAT, DLEC1, DLG1, DNAAF10, DNAAF11, DNAAF2, DNAAF5, DNAH1, DNAH17, DNAJB5, DNAJC10, DNAJC16, DNAJC19, DNAJC2, DNAJC25, DNAJC27, DNAL1, DNASE1L1, DNM1L, DNM2, DOCK7, DOCK9, DORIP1, DPEP2, DPF2, DPH5, DPP4, DPY19L1, DPY19L4, DR1, DRC8, DRG2, DRICH1, DTD2, DUSP16, DYNC2I1, DYNLT2, DYNLT3, DYRK2, DYSF, DZIP3, EBAG9, EBF1, EDAR, EDC4, EDEM3, EEA1, EEF1AKMT2, EEF1B2, EEF1E1, EFCAB12, EGLN2, EHBP1, EID3, EIF1AX, EIF2AK2, EIF3J, EIF3L, EIF4A2, EIF5B, ELOVL7, EML6, ENOPH1, ENTPD2, EOGT, EP400, EPHA4, EPHB4, EPSTI1, ERCC4, ERCC6L2, ERCC8, ERGIC1, ERMP1, ESCO1, ESF1, ESPL1, ESRRA, ETAA1, ETS1, ETV6, ETV7, EXOC3L1, EXOC7, EXOSC6, EXTL3, EZH1, F12, F13A1, FAABTP, FAAP24, FADD, FAM110B, FAM117B, FAM120C, FAM133B, FAM153A, FAM168A, FAM169A, FAM171A1, FAM174A, FAM20A, FAM20B, FAM216A, FAM3C, FAM43A, FAM53C, FANCA, FANCF, FASTKD1, FBXL17, FBXL3, FBXO48, FBXO6, FCGR1A, FCGR2B, FCGR3A, FCGR3B, FCRL1, FCRL2, FEM1B, FES, FFAR2, FGD3, FGFBP3, FGFR1OP2, FHIP1B, FHL1, FIGNL1, FKBP15, FKTN, FLNB, FNBP1L, FNBP4, FOLR3, FOXJ3, FOXO1, FPR1, FRA10AC1, FRAT1, FRS2, FRS3, FSTL1, FUBP3, GAB2, GABARAP, GABPA, GABPB1, GABPB2, GALM, GALNT11, GALNT12, GAN, GAPDH, GAR1, GAS7, GATA2, GATA3, GATD3, GATM, GBA1, GBA2, GBP1, GBP2, GBP4, GBP5, GCC2, GCFC2, GCLC, GCNT2, GCNT4, GCSAM, GEMIN6, GFPT1, GGCT, GGPS1, GGT1, GGTA1, GHRL, GINS2, GLA, GLCE, GLI1, GLT1D1, GMIP, GNAL, GNAZ, GNB5, GNG11, GNL3, GOLGA4, GOLM2, GON7, GOPC, GORAB, GP1BA, GP6, GPA33, GPAM, GPATCH11, GPATCH2, GPR108, GPR171, GPR174, GPR82, GPRASP1, GPRC5C, GPX3, GRAMD1A, GRAMD1B, GRAP2, GRIN3A, GRN, GRPEL2, GTF2A1, GTF3C4, GTPBP1, GTPBP10, GTPBP3, GUCY1B1, GXYLT1, H2BC12, H2BC8, H4C8, HACE1, HAL, HAUS3, HAUS4, HAUS6, HCAR3, HCFC1, HDAC2, HDAC5, HDIP1, HELZ2, HEMGN, HERC2, HERC5, HERC6, HES1, HEY1, HGS, HIGD1A, HIVEP2, HK3, HLA-B, HLA-C, HLA-E, HLA-F, HLTF, HMGB1, HMGN1, HMGN2, HMGN3, HMGN5, HNRNPA1L2, HNRNPD, HNRNPDL, HNRNPH1, HOMER2, HOOK1, HOOK3, HOXB2, HPF1, HPGD, HRH4, HS1BP3, HSDL1, HSF2, HSH2D, HSPA6, HTATSF1, HTRA2, HYCC1, ICAM2, ICAM3, ICE2, IER3IP1, IFI16, IFI30, IFI35, IFI44, IFI44L, IFI6, IFIH1, IFIT1, IFIT3, IFITM1, IFNLR1, IFT25, IFT38, IFT54, IFT57, IFT74, IFT80, IGIP, IKBKG, IKZF2, IKZF5, IL12RB1, IL1RN, IL24, IL27, IL33R, IL5RA, IL7R, IMMP1L, IMMP2L, IMPDH1, ING2, ING5, INIP, INKA2, INO80D, INPP4B, INPP5D, INPP5F, IPMK, IPO11, IQCE, IRAG1, IRF1, IRF2BP2, IRF4, IRF7, IRF9, ISCA1, ITGA3, ITGA5, ITGA6, ITGB1, ITGB3, ITGB3BP, ITGB5, ITPK1, ITPR1, ITPRIP, JAM3, JAZF1, JMY, JRKL, KALRN, KANK1, KANTR, KAT5, KAT6B, KATNIP, KBTBD4, KBTBD8, KCNAB2, KCNB1, KCND1, KCNJ15, KCNN4, KCNQ1, KCTD3, KDM4C, KIAA0319L, KIAA0513, KIAA0586, KICS2, KIF16B, KIF2A, KIF5C, KIR2DL3, KIR2DL4, KIR2DS4, KIR3DL1, KIR3DL2, KLF12, KLF3, KLHDC8B, KLHL15, KLHL21, KLHL28, KLHL5, KLRB1, KMT2A, KMT2C, KPNA5, KRCC1, KRIT1, KRR1, L3MBTL3, LAMA5, LAMC1, LAMP3, LANCL3, LAP3, LARGE2, LARP4, LAT2, LATS1, LCN8, LCORL, LDLRAD4, LEF1, LEMD3, LEPR, LGALS9, LGMN, LIG4, LILRA1, LILRA2, LILRA6, LILRB3, LIME1, LIMK1, LIMK2, LIMS1, LIN37, LIN54, LINGO3, LIPM, LIPN, LLPH, LMBR1L, LMLN, LMO7, LMTK1, LNX2, LOC102724200, LOC122455342, LPAR1, LPAR2, LRATD2, LRBA, LRCH4, LRIG1, LRIG2, LRP10, LRP3, LRPPRC, LRRC25, LRRC51, LRRC58, LRRC61, LRRC75A, LRRC8C, LRRK1, LRWD1, LSM12, LSM14A, LSM3, LSM5, LSM8, LSR, LTBP1, LTV1, LUZP1, LY6G5B, LYPLAL1, LYRM2, LYRM7, LYZ, MACROD2, MAD2L1, MAF, MAGEE1, MAGEF1, MAGEH1, MALT1, MAN1A2, MAN1C1, MAN2B1, MANBAL, MAP1A, MAP1LC3B2, MAP1S, MAP3K11, MAP3K21, MAP3K3, MAP3K7CL, MAP4K3, MAP4K5, MAPDA, MAPK8IP3, MAPK9, MAPKAPK3, MAPKAPK5, MARK4, MARS2, MAST3, MAST4, MATCAP1, MAU2, MBLAC2, MBNL1, MBNL2, MBOAT7, MBTD1, MCEE, MCF2L, MCUR1, MDFIC, MDGA1, MDK, MDN1, MED10, MED21, MED25, MED31, MED4, MEF2C, MEFV, MEGF6, MEIS1, MEMO1, MEST, METTL16, MFAP3L, MFHAS1, MFSD6, MGA, MGAT1, MGAT3, MGAT4A, MGLL, MGRN1, MIB1, MICOS10, MICU1, MIDEAS, MIER3, MIGA1, MILR1, MINDY1, MITF, MIX23, MKKS, MKNK2, MLH3, MLKL, MLLT10, MLLT3, MLX, MMD, MMP28, MMRN1, MNMIP1, MOB1B, MOB3B, MOB3C, MOB4, MORC4, MOSMO, MOV10, MPHOSPH10, MPP7, MPPE1, MPZL1, MRFAP1L1, MRFAP1L2, MRPL32, MRPL42, MRPL50, MRPL53, MRPS18A, MRTFB, MS4A1, MS4A2, MSANTD3, MSI2, MTAP, MTCH1, MTCL2, MTERF1, MTG2, MTHFD2L, MTMR14, MTR, MTRES1, MTRFR, MTX1, MTX2, MTX3, MUL1, MVP, MX1, MX2, MYBPH, MYC, MYEF2, MYLK, MYO15B, MYO1F, MYO7B, MYO9A, MYOM1, N4BP2, N4BP2L1, N4BP3, NAA16, NADK, NADSYN1, NAE1, NAGK, NAP1L1, NAP1L2, NAP1L3, NAPA, NAPEPLD, NBEAL2, NBPF11, NBPF15, NCBP2, NCDN, NCKAP1, NDC1, NDE1, NDOR1, NDST1, NDUFA5, NDUFAF2, NDUFB1, NDUFC2, NEFL, NEIL2, NEK1, NELL2, NF1, NFAM1, NFKB2, NFXL1, NFYB, NID1, NIPA1, NKAPD1, NKD1, NKRF, NLRC3, NLRC5, NLRP6, NLRX1, NMD3, NMT2, NOAZFP, NOC3L, NOD1, NOG, NOL11, NOL9, NOM1, NOP58, NPC2, NPR2, NR1D2, NR1H2, NR2C1, NR3C1, NR3C2, NRDC, NREP, NSA2, NSFL1C, NSMCE2, NSMCE3, NSRP1, NT5E, NTNG2, NUAK2, NUB1, NUBP1, NUBPL, NUCB1, NUCKS1, NUDCD2, NUDT15, NUDT19, NUDT21, NUP35, NUS1, NXPE3, OAS1, OAS2, OAS3, OASL, OBI1, ODC1, ODF2L, ODR4, OLIG1, OPA1, OPRL1, OPTN, ORAI2, ORMDL1, OS9, OSBPL10, OSBPL8, OSGEPL1, OTOF, OTUD1, OXNAD1, P2RY10, PABIR2, PABPC3, PACRGL, PACS1, PAIP2B, PAK1, PALLD, PALS2, PANK3, PAQR4, PARP10, PARP12, PARP14, PARP9, PATJ, PAWR, PAX5, PAXBP1, PAXIP1, PBRM1, PCBP3, PCDH9, PCIF1, PCMTD1, PCMTD2, PCNP, PCSK6, PDCD10, PDCD1LG2, PDE1B, PDE2A, PDE4D, PDE4DIP, PDE5A, PDE7A, PDGFC, PDIK1L, PDK3, PDK4, PDLIM1, PDP2, PDS5A, PDS5B, PDSS2, PEAK3, PEAR1, PER3, PEX1, PEX11G, PFDN4, PFDN5, PFKFB4, PGBD2, PGM2L1, PGRMC1, PGS1, PHF10, PHF11, PHF24, PHF5A, PHIP, PHKA2, PHLDA1, PHTF2, PHYKPL, PIGB, PIGW, PIK3C2B, PIK3R1, PIK3R5, PILRA, PIN4, PISD, PKIA, PKIG, PLA2G12A, PLAG1, PLAUR, PLBD1, PLCB1, PLCE1, PLCL1, PLD4, PLEKHA1, PLEKHA7, PLEKHG1, PLEKHG3, PLEKHG5, PLEKHM1, PLEKHM2, PLIN3, PLK3, PLPPR2, PLSCR1, PLXNA2, PLXNA3, PLXNB1, PM20D2, PMEPA1, PML, PNMA1, PNRC2, POC1A, POC1B, PODXL, POLB, POLR1F, POLR2H, POLR2K, POLR2M, PPARA, PPBP, PPIB, PPIG, PPL, PPM1A, PPM1F, PPM1L, PPM1M, PPP1CB, PPP1R11, PPP1R14A, PPP1R18, PPP1R2, PPP3CB, PPP4R2, PPP4R3B, PREPL, PRKACB, PRKAG2, PRKAR1A, PRKAR1B, PRKAR2B, PRKCA, PRKCI, PRKCZ, PRKD2, PRKX, PRMT2IP, PRMT5, PRNP, PROS1, PROSER1, PRP4K, PRPF38B, PRPF39, PRR12, PRR29, PRR33, PRRC1, PRRT1, PRSS33, PSD4, PSIP1, PSKH1, PSMC1, PSMG1, PTAFR, PTBP2, PTCH1, PTER, PTGDR2, PTGS1, PTGS2, PTK2, PTMA, PTP4A2, PTPN13, PTPN2, PTPN6, PTPRK, PUM1, PUM2, PUM3, PURA, PUS7L, PWWP2A, PYROXD1, QSOX1, QSOX2, QTGAL, RAB11FIP2, RAB1B, RAB24, RAB28, RAB2B, RAB30, RAB35, RAB39B, RAB3D, RAB43, RAB4A, RAB4B, RAB6A, RAB6B, RAB8A, RABGGTB, RAD1, RAD17, RADX, RAF1, RALA, RALGAPA1, RANBP2, RAP1GAP, RAP2B, RAPGEF3, RAPGEF6, RASGRF2, RASGRP1, RASGRP4, RBAK, RBBP6, RBCK1, RBIS, RBL1, RBM26, RBM27, RBPMS2, RCAN3, RCCD1, RCN1, RCN2, RCOR3, RDH11, REC8, RECK, RELT, RETREG1, REXO2, RFK, RFX2, RFX7, RFXAP, RGCC, RGL2, RGL3, RGMB, RGS10, RHBDF2, RHNO1, RHOBTB1, RHOU, RIC8A, RIDA, RIGI, RIN3, RIPK3, RMI2, RNASEK, RNF11, RNF122, RNF123, RNF168, RNF185, RNF208, RNF213, RNF31, RORA, RPAP2, RPGRIP1, RPL11, RPL21, RPL22, RPL22L1, RPL23, RPL26, RPL31, RPL34, RPL35A, RPL37, RPL41, RPL6, RPL7, RPL9, RPS24, RPS25, RPS27L, RPS3A, RPS6KA1, RPS7, RRAGB, RRP15, RRS1, RSAD2, RSF1, RSL24D1, RSPH9, RTF2, RTKN2, RTP4, RUBCN, RUFY2, RUNX1, RUNX2, RWDD1, RWDD3, RXRB, RYK, S1PR1, SACS, SALL2, SAMD9L, SAMTOR, SAPCD2, SATB1, SAV1, SBDS, SBNO2, SCAI, SCAP, SCIMP, SCML1, SCOC, SDC3, SDK2, SDR42E1, SEC11C, SEC14L5, SEC23IP, SEC62, SEC63, SECISBP2L, SECTM1, SELL, SELPLG, SEM1, SEMA7A, SEPTIN10, SEPTIN11, SEPTIN4, SEPTIN5, SERPINA1, SERPING1, SESN1, SESN3, SETBP1, SETDB2, SFRP2, SGCB, SGK3, SGPP1, SH2D1A, SH2D3C, SH3BGRL2, SH3BP2, SH3YL1, SHISA5, SHLD2, SIAE, SIAH1, SIGLEC1, SIGLEC7, SIGLEC8, SIMC1, SIPA1L1, SIRPB1, SIRPB2, SIRT1, SKIL, SLAIN2, SLAMF8, SLC10A7, SLC12A7, SLC12A9, SLC15A3, SLC16A1, SLC16A3, SLC16A5, SLC16A7, SLC18B1, SLC19A1, SLC19A2, SLC24A3, SLC24A4, SLC25A28, SLC25A29, SLC25A36, SLC25A40, SLC2A11, SLC30A4, SLC30A9, SLC31A1, SLC31A2, SLC33A1, SLC35D1, SLC38A1, SLC38A6, SLC39A10, SLC39A14, SLC39A8, SLC3A2, SLC43A2, SLC44A2, SLC45A4, SLC49A3, SLC4A10, SLC4A2, SLC4A7, SLC5A3, SLC5A9, SLC67A1, SLC68A1, SLC6A12, SLC7A1, SLC7A7, SLC9A6, SLC9A7, SLC9A8, SLIRP, SLTM, SMAD5, SMAP2, SMC5, SMCO4, SMG5, SMIM10L1, SMIM13, SMIM15, SMPD3, SMPDL3B, SMS, SMTNL1, SNCA, SNN, SNRNP48, SNRPD1, SNRPF, SNX11, SNX18, SNX24, SNX25, SNX32, SNX9, SOCS1, SOCS6, SOFU1, SOX4, SP110, SP140, SPAG1, SPAG16, SPART, SPATS2L, SPIB, SPIN3, SPIN4, SPNS3, SPRYD3, SPRYD7, SPTBN1, SPX, SQSTM1, SREK1, SREK1IP1, SRGAP2, SRGAP3, SRP9, SRSF10, SRSF11, SRSF2, SRSF7, SRSF8, SS18, ST13, ST6GAL1, ST6GALNAC2, STARD3, STAT1, STAT2, STIMATE-MUSTN1, STK40, STOML1, STRADA, STRBP, STX2, STXBP4, STYX, SUB1, SUN1, SUOX, SVIP, SWAP70, SYCP2, SYNCRIP, SYNJ2BP, SYNM, SYNPO, SYP, SYT2, SYTL3, SYVN1, SZT2, TADA1, TAF13, TAF1D, TAF3, TAF4, TAF4B, TAF9B, TAGLN, TAGLN2, TAP1, TAP2, TAPBPL, TARS3, TASOR, TATDN1, TBC1D2, TBC1D2B, TBC1D4, TBC1D9, TBCA, TBCEL, TBKBP1, TBL1XR1, TBXAS1, TC2N, TCEA1, TCEAL8, TCF4, TCF7, TCIRG1, TCTA, TCTN2, TDG, TEC, TEKTIP1, TENT4B, TEPSIN, TERF2IP, TEX30, TFIP11, THAP12, THAP2, THAP5, THEMIS2, THNSL1, THOC2, THUMPD1, TIAM1, TIMCC, TIMM8A, TK1, TKT, TKTL1, TLK1, TLR10, TLR2, TLR9, TM9SF3, TMA16, TMA7B, TMED1, TMEM106B, TMEM121B, TMEM128, TMEM140, TMEM156, TMEM168, TMEM170B, TMEM179B, TMEM184B, TMEM209, TMEM220, TMEM234, TMEM245, TMEM25, TMEM263, TMEM267, TMEM272, TMEM63C, TMEM80, TMEM87B, TMLHE, TMT1B, TMTC2, TMTC3, TMUB2, TNFAIP6, TNFAIP8, TNFRSF10C, TNFRSF1A, TNFRSF1B, TNFRSF21, TNFSF10, TNFSF13, TNFSF14, TNPO1, TNRC6A, TNRC6C, TOB2, TOGARAM2, TOMM5, TOMM7, TOMM70, TOP2B, TOR1B, TOR4A, TP53I11, TPCN2, TPD52, TPP2, TPRKB, TPT1, TRABD2A, TRAF5, TRAF7, TRAFD1, TRAK2, TRANK1, TRAPPC14, TRAPPC3, TREM1, TREML2, TRIB3, TRIM2, TRIM21, TRIM22, TRIM24, TRIM25, TRIM27, TRIM3, TRIM37, TRIM5, TRIM59, TRIM69, TRIOBP, TRIP10, TRMT11, TRMT13, TROAP, TRPC4AP, TRPM7, TRPV4, TRUB1, TSC22D2, TSEN15, TSGA10, TSHZ2, TSLIG1, TSN, TSPAN3, TSPAN31, TSPYL1, TSPYL2, TTC19, TTC3, TTC32, TTC33, TTC39B, TTC39C, TTC7B, TTI2, TTL, TTLL3, TUBA1B, TUBE1, TUBGCP6, TULP4, TWSG1, TXNDC12, TXNDC16, TXNDC9, TYMP, TYW3, UBC, UBE2G2, UBE2L6, UBE2O, UBE2V2, UBE3A, UBL3, UBP1, UBQLNL, UBTD2, UBXN2A, UCP2, UFM1, UNC119, UNC13D, UNC93B1, UPF1, UPF3A, UPF3B, UQCC6, UQCRB, URI1, USB1, USF3, USP12, USP18, USP27X, USP4, USP45, USP47, USP53, UST, UTP15, UXS1, VAMP1, VAMP4, VASN, VEZT, VIPAS39, VMA21, VPS13A, VPS13C, VPS36, VPS39, VRK3, VSIG1, VSIR, WARS1, WAS, WBP1, WDFY2, WDR27, WDR43, WDR5B, WDR75, WDR89, WDTC1, WNK1, WNT4, WNT7A, WRNIP1, WWP1, XAF1, XKR8, XPA, XPO4, XPO6, XPOT, XRCC3, XRCC4, XRRA1, YAE1, YAF2, YBX1, YIPF3, YLPM1, YTHDC2, YY1, ZBED5, ZBED8L, ZBP1, ZBTB1, ZBTB10, ZBTB14, ZBTB18, ZBTB24, ZBTB25, ZBTB33, ZBTB35, ZBTB41, ZBTB44, ZBTB47, ZBTB7B, ZC2HC1A, ZC3H12A, ZC3H13, ZC3H6, ZC3H8, ZCCHC10, ZCCHC14, ZCCHC18, ZCCHC2, ZCCHC4, ZCRB1, ZDBF2, ZDHHC11B, ZDHHC18, ZDHHC21, ZDHHC23, ZDHHC3, ZEB1, ZFAND1, ZFHX3, ZFP1, ZFP14, ZFP28, ZFP30, ZFP36L1, ZFP57, ZFP62, ZFPL1, ZFTA, ZFYVE27, ZGPAT, ZGRF1, ZKSCAN8, ZMAT1, ZMAT3, ZMYM6, ZMYND11, ZMYND15, ZNF10, ZNF100, ZNF107, ZNF12, ZNF121, ZNF138, ZNF146, ZNF18, ZNF181, ZNF213, ZNF217, ZNF22, ZNF225, ZNF234, ZNF236, ZNF24, ZNF248, ZNF253, ZNF254, ZNF256, ZNF26, ZNF260, ZNF264, ZNF268, ZNF277, ZNF280C, ZNF280D, ZNF283, ZNF292, ZNF318, ZNF326, ZNF329, ZNF331, ZNF33B, ZNF347, ZNF354B, ZNF354C, ZNF37A, ZNF382, ZNF395, ZNF420, ZNF430, ZNF431, ZNF432, ZNF441, ZNF449, ZNF461, ZNF470, ZNF480, ZNF485, ZNF486, ZNF493, ZNF502, ZNF507, ZNF514, ZNF529, ZNF532, ZNF546, ZNF548, ZNF550, ZNF551, ZNF555, ZNF559, ZNF566, ZNF568, ZNF569, ZNF570, ZNF571, ZNF583, ZNF594, ZNF597, ZNF605, ZNF614, ZNF615, ZNF621, ZNF624, ZNF626, ZNF638, ZNF639, ZNF644, ZNF646, ZNF664, ZNF668, ZNF674, ZNF675, ZNF680, ZNF681, ZNF682, ZNF687, ZNF708, ZNF714, ZNF721, ZNF736, ZNF738, ZNF749, ZNF75A, ZNF761, ZNF780B, ZNF793, ZNF827, ZNF829, ZNF83, ZNF830, ZNF84, ZNF85, ZNF880, ZNF891, ZNF91, ZNF92, ZNFX1, ZNHIT6, ZSCAN12, ZSCAN29, ZSWIM7, ZSWIM8, ZXDB, ZZZ3
